Source: Rummagene, which extracts columns of genes from supplementary tables. Genes are given as human symbols even where the study used another organism, and not in the table's order.

Genes (8): CD14, CD36, CD44, IL6, MMP3, MRC1, TLR2, TLR4
Column: fphar-11-593832.nxml--Gene
Caption: CA using the LC96 system (Roche, Basel, Switzerland). The primers sequences are shown in **Table 1**  The primers sequences for quantitative PCR (qPCR)IL-6ReverseIL-8MMP-1MMP-3CD14CD36CD44CD206TLR2TLR4RAGE

Paper: PMC7772392
